Paper: PMC4527175
Gene lists read by software from the paper's tables and supplementary files (Rummagene). Names were converted to human gene symbols, whatever the organism studied; row order is not kept.

Column: v1.xml-Table_1-Name
Genes (8): TRPM2, TRPM6, TRPM3, TRPM4, TRPM1, TRPM7, TRPM8, TRPM5

Column: v1.xml-Table_2-Name
Genes (6): TRPV4, TRPV2, TRPV5, TRPV6, TRPV1, TRPV3

Column: v1.xml-Table_3-Name
Genes (6): TRPC4, TRPC7, TRPC3, TRPC6, TRPC5, TRPC1
